Gene lists read by software from the paper's tables and supplementary files (Rummagene). Names were converted to human gene symbols, whatever the organism studied; row order is not kept.

Genes (30): GDF15, YPEL2, LPCAT2, SGK1, CNIH3, AHNAK2, CLN8, FBXL2, SERTAD4, EGR2, IDUA, SLC31A2, SP100, MAMDC2, OSBPL3, LAMA1, OPTN, SHC3, PAMR1, IGDCC4, KIT, FRY, CMBL, EDA2R, GDF6, ANXA4, IGF2R, FBN2, KCNH1, SVIL
Column: aging-11-101921-s005.xlsx-GSE59861_24h_EMTAB2086-X3_sets_EMTAB2086_70_vs_30_EMTAB2086_80_vs_30_GSE59861_24h_5cGy
Caption: According to our GO analysis [39] (**Table S5**)

Genes (27): ANXA4, OSBPL3, CHAC1, SP100, SGK1, CNIH3, KIT, AHNAK2, FBXL2, SVIL, EGR2, CLN8, FBN2, CMBL, IGDCC4, KCNH1, FRY, GDF6, EDA2R, SHC3, GDF15, PAMR1, OPTN, MAMDC2, CTSK, SERTAD4, SESN2
Column: aging-11-101921-s005.xlsx-GSE59861_24h_EMTAB2086-X3_sets_EMTAB2086_70_vs_30_GSE59861_24h_2Gy_GSE59861_24h_5cGy
Caption: According to our GO analysis [39] (**Table S5**)

Genes (53): EGR2, KIT, SLC49A4, SYPL2, IGDCC4, ANXA4, OPRL1, SERTAD4, ERMAP, SLC2A11, KIF26B, RRAGC, MAMDC2, RCOR3, DCLK1, ANK1, OSBPL3, EDA2R, CACNA2D3, SGK1, SP100, AHNAK2, POLH, ORAI3, FBN2, KLHL24, ST3GAL6, HDAC11, CELF2, MSI2, GDF6, FBXL2, GDF15, PYGL, KCNH1, SHC3, CLN8, JUP, PPFIA1, ZNF425, SLC22A15, SCIN, CAMLG, SATB1, OPTN, CNIH3, SVIL, TMEM187, FRY, PAMR1, CMBL, IGF1R, FIBIN
Column: aging-11-101921-s005.xlsx-GSE59861_24h_EMTAB2086-X3_sets_EMTAB2086_80_vs_30_GSE59861_24h_2Gy_GSE59861_24h_5cGy
Caption: According to our GO analysis [39] (**Table S5**)

Genes (24): KCNH1, IGDCC4, OSBPL3, SGK1, KIT, SP100, SVIL, FRY, ANXA4, CMBL, FBN2, EGR2, CLN8, OPTN, CNIH3, GDF15, EDA2R, GDF6, SHC3, SERTAD4, PAMR1, MAMDC2, FBXL2, AHNAK2
Column: aging-11-101921-s005.xlsx-GSE59861_24h_EMTAB2086-X4_sets_EMTAB2086_70_vs_30_EMTAB2086_80_vs_30_GSE59861_24h_2Gy_GSE59861_24h_5cGy
Caption: According to our GO analysis [39] (**Table S5**)

Genes (10): IFI16, KLF15, PBX1, CTSS, RASSF4, D2HGDH, FKTN, RABEP1, CCL7, VWA2
Column: aging-11-101921-s005.xlsx-GSE59861_24h_GSE55118-X2_sets_GSE55118_old_vs_young_GSE59861_24h_2Gy
Caption: According to our GO analysis [39] (**Table S5**)

Genes (5): KIAA1958, RASSF4, TACC2, KLF15, IFI16
Column: aging-11-101921-s005.xlsx-GSE59861_24h_GSE55118-X2_sets_GSE55118_old_vs_young_GSE59861_24h_5cGy
Caption: According to our GO analysis [39] (**Table S5**)

Genes (941): CENPO, TCOF1, RNASEH2A, AXL, DENND4B, PAK3, HSPBAP1, VSNL1, SFSWAP, SHCBP1, RPL39L, KHK, PRPF19, CPSF6, CTTNBP2, MSH2, LIN9, FLOT1, QRSL1, UBE2O, MYBL2, ZCCHC8, EME1, TXLNG, UCK1, MT1A, MRPS27, FAM110B, TUBD1, SNRNP40, TBX4, KIF18B, KCNH5, TOX, H4C3, HMGXB4, PTGFRN, H3C11, FANCE, MAB21L2, DNMT1, DCAF15, NEK2, WDR76, NUP85, HYLS1, MCM5, B4GALT6, LRRN1, PDK3, HNRNPUL1, MED1, FOXRED1, SMARCA4, RCL1, RGS17, PIGX, CCNB1, EXOSC3, CIDEB, MSH6, CCDC138, USP3, ERI1, SAP30, RBBP4, BRIX1, NAP1L3, CPSF7, PPIH, TDP1, NUP88, TCF7L2, SLC25A5, CPXM1, DPPA4, AFG2A, SRGAP1, SP4, POLD1, PXMP4, PSME3IP1, AQR, TK1, HAUS5, SMPD4, MDGA1, PTPN3, ITGB3BP, SNAI1, NDP, H3C7, DIS3L, NCAPD3, SLC29A1, LAS1L, BNC1, EFTUD2, LRRCC1, PHF7, SMC2, NR2C2AP, ENDOD1, CABLES2, MRPS31, MLH1, THAP10, CTCF, CYB5R5, TRPC5, SNRNP200, ZFHX4, PHF3, H4C13, KHDRBS1, TIPIN, FANCG, ZNF334, ZNF551, CENPH, PKN3, POC1A, RTKN2, HMGN2, RIN1, MKS1, MDK, CDK4, TMTC4, DYNC2I2, STEAP2, MAOB, CHRNA5, SF3B3, WEE1, SPTLC3, RBM14, BRD7, ARSI, NUP107, DSN1, GINS2, ZNF141, OAS3, AAAS, DSC3, ZMAT4, UBE2S, ZCCHC2, GUF1, RANBP1, RMI1, RECQL4, EXOSC5, H2AZ2, ELAVL1, DAZAP1, HJURP, NIBAN1, NUSAP1, VSIG10, USP28, SHMT1, BUB1, FASN, LDHB, H2AZ1, LSM2, OXNAD1, KIF24, NETO2, FAM111B, WDR5, SETMAR, ALG9, PCNT, E2F8, HIPK2, H3C12, DIRAS3, KALRN, GEN1, HAUS1, CENPA, ORC1, EXOSC8, RTN4IP1, RFC2, UBE2C, SRSF1, ECHDC3, ARHGEF26, GNE, DNA2, PRMT3, ACTR5, GATA2, RNASEH2B, ASF1B, ZC3H4, H3C1, CPSF4, CNKSR3, TSPYL5, ENPP2, GDAP1, SFXN2, MCM4, MID1, NQO1, CDCA7, SNRPC, SLC5A6, INTS2, RFC5, SYTL2, IRAK3, HELLS, NUP133, EPHA3, U2AF1L4, GSTO2, TACC3, STK33, IQCC, MBOAT1, FSD1, SENP1, IL6R, PA2G4, AGK, PRKAR2B, INTS7, MIX23, PKNOX2, GATAD2B, EBP, HAUS8, TOE1, OIP5, BCS1L, TUBGCP4, KIF4A, FDXACB1, H4C1, RFT1, URB2, LCMT2, PRKDC, CENPW, GPATCH4, SUV39H1, TRAIP, POLA2, MBOAT2, DHFR, HIRA, CNOT6, NEIL3, GPSM2, PLK4, CENPP, SPIN4, MACROH2A2, CDCA5, CDCA2, NCOA5, PTPRN, XTBD1, GSTM5, DTYMK, LMNB1, ATAD2, SCARA3, TYMS, R3HDM1, HEATR6, HSPD1, PARP1, GINS3, EEFSEC, MTA2, KCTD12, DNM3, ZNF814, ZFP3, RAD51AP1, FKBP4, FANCD2, GPR19, BCL3, ZNF142, SPATA6, ZSCAN2, NOC4L, RNFT2, H2AC16, H2AC4, RELN, ZMIZ1, PELI2, DPF1, H2AC15, GPM6B, EARS2, DNAJA4, AP1G2, CCDC34, VAT1L, TNRC6A, SFPQ, MAT2B, DCLK2, CENPF, EXOSC9, PTN, ESPL1, DOK5, MCM7, TTLL4, TRMT5, CD320, IPO9, NARS2, NCAPH, AKAP1, H4C9, EPB41, TOP1, SARS2, SF3A1, PPP2R5D, SLC25A13, CHEK1, AGPAT5, SLFN13, SPC25, NRP1, GPHN, MND1, SIN3A, GCNT1, QSER1, H1-5, H2BC14, CIT, ZNF589, CDC7, H2AC14, MCM8, NTNG1, PSIP1, TMEM18, FAM13C, PLK1, MCM2, POGZ, DCPS, GALNT12, UBA2, GAS2L3, SLC4A8, ZNF254, GRWD1, PKMYT1, THOC1, CNDP2, NPRL3, WDR17, H2AC20, HNRNPD, MRPL9, H3C8, PSRC1, DCLRE1C, KNTC1, IKZF4, BLM, PTPN18, HCFC1R1, SACK1D, CCDC89, SYNE2, ZSCAN16, CRISPLD1, PLSCR1, H3C2, PRPS2, KIF2C, HNRNPF, GTF3C2, APEX2, MYO19, RBM23, ZNF385D, TMPO, AUTS2, FANCC, FANCL, TRIP13, THNSL1, ZNF473, APEX1, IFT25, LRRC61, EEF1A1, PFAS, SLC9A9, CPAP, NONO, PIWIL2, POLR1A, TAF1A, IQGAP3, NEFH, EXO1, HOXA3, PID1, SEMA4C, TMEM209, AMOT, NSMCE4A, SMARCC1, GPC5, STAC, TCF19, APOL4, DUS3L, MRTO4, TCERG1, FAM162B, SNRPF, SF3A3, LBR, RBBP7, GOLM1, SKA3, PLEKHG4B, RALGPS2, FLRT3, KIF21A, H3C10, SLC19A1, DET1, SRSF2, CCDC86, NUF2, MAOA, ARHGAP42, NUP35, GUSB, PYGO1, DEPDC1B, PCDH10, POLE, PLCB1, TMEM201, FBL, SLC25A40, H2BC17, DCLRE1B, REC8, PRIM1, ARID2, SIPA1L2, COLEC12, RAD54L, SLC12A7, SF3A2, POLE2, SPEN, MCM3, HOXC5, GPC6, TMEM106C, H2AC25, RAD51C, CYRIA, ACTC1, RACGAP1, SOX11, EHMT2, NIF3L1, CDKN3, CYP1B1, CCDC3, CDCA8, NR2F1, ULBP3, HOXB8, KIF15, RPS6KA5, BCL2L11, MLPH, ZMYND8, CDKAL1, IL1R1, RNF26, CYB5R2, SRRT, UHRF1, MRPL48, XRCC1, AURKB, PTCH2, GMNN, TEAD2, ANGEL2, RPA2, SLFN11, H1-4, CCNB2, MIS12, DBF4B, HAUS4, SP2, PITX2, ZNF22, HTATSF1, KLF3, POLA1, TOP3A, REEP4, RAE1, CDCA3, CHD7, UMPS, PASK, USP39, ZNF454, CXCL12, PEG10, E2F1, SYBU, RFC4, TCF12, ZRANB3, LMO4, PRMT1, GLB1L, B3GALNT1, KIFC1, USP21, MYPN, FANCI, KRT19, TMEM39B, ZNF367, CACHD1, POP7, H1-3, COMMD10, SPAG5, ERCC8, RNF214, FOXM1, SKA2, H3-3B, ARID3B, H2BC13, NOD1, TTLL12, UNG, LIG1, ZWINT, KCNE4, TSEN2, RPA3, CNOT6L, CSE1L, TRIM14, RAVER2, WDR35, SPA17, GINS1, L2HGDH, HDGF, MAD2L1, PCIF1, FAF1, TROAP, TXNDC16, NOL9, H1-1, ERLIN1, FANCB, PPIL1, RAB42, H4C2, IL31RA, GLI3, SMIM43, MTHFD1, B4GALT5, PKDCC, SMC1A, HCFC1, GIN1, HOXA4, MCM10, RPP25, RNASE2, H2AC13, TLE3, MCRS1, MTMR4, SLCO2A1, LIN52, H2AC21, KAT5, DHX30, B3GNT5, GMEB1, SMYD5, SLC37A4, CDCA7L, EZH2, SORD, H3C6, RPUSD4, CLN6, NSL1, UPF1, RAD51, KIF20A, TMTC2, NFIB, GEMIN4, MID2, WRAP53, CNOT10, TTF2, BCL9, NCAPD2, TBL1XR1, TUBGCP3, LIFR, HMGB2, ZNF280B, HIRIP3, DOK6, SESN3, FST, CARHSP1, RIMKLB, IVNS1ABP, COQ3, OSGEPL1, SRSF7, MKI67, TADA2A, MDN1, CDC20, SETD1A, ADARB1, ARRB2, NFYA, SART3, NUP93, UPF3B, TAF9B, AKR1E2, HPS4, RPP30, SNRPD1, PRC1, B3GALT1, CEP250, ADPRH, DHX33, H2AC12, GABRE, SMARCD1, CDK1, FANCA, PRUNE2, PFDN4, TMED8, SNAP25, KHSRP, RFWD3, ZNF300, PAXIP1, KIAA0586, MRRF, DSG2, PHB2, GTSE1, SMAD6, CDKN2C, VAC14, CAMK4, PBK, STIL, ZC3H18, LMNB2, MXD3, PTMA, TXNRD1, NOVA1, THOC6, CALML4, HMGB3, DOLPP1, FEN1, PYGO2, CCNA2, ATG4C, CHAF1A, TIMM10, SMAP2, SSBP4, POLR1B, ENOX1, RUVBL1, H2BC9, NCAPG2, GGA2, GTF3C5, ANKRD28, H2AC8, CACYBP, ZDHHC13, NQO2, LIAS, ARL9, BCLAF1, SACK1B, APOLD1, RIBC2, COQ2, MAP2K6, FOXRED2, HMBS, SAFB, PHIP, ANP32B, H2BC3, FAT3, TSHZ1, TFAP4, PRPF4, RFC3, RRM1, NOL12, ZBTB44, PINX1, TADA1, PTBP1, PAFAH1B3, ALDH1A3, PATZ1, ELF2, RRP7A, MDC1, IL18R1, ARHGAP32, NDE1, NHEJ1, FASTKD4, MMACHC, ZNF273, COMMD4, CCDC77, UNC5C, ZNF503, PGD, SMAD1, ASF1A, CHTF18, SF1, NAT10, CWF19L1, ACD, DNAJC9, H3C3, CDC25C, EMG1, DHX9, H2AC17, ANP32A, PRPF8, ZCCHC14, SORL1, MCM6, CAMK1G, CDC6, PSD3, CBX5, KRT7, XKR5, DMC1, CKS1B, MAD2L2, TRIM28, CEP55, HNRNPL, NDC80, ERI2, WWC1, PHF2, PHF5A, IGSF10, PRDM6, SNRPA, SFMBT2, XRCC3, TFAM, PDE3B, USP54, SLC25A10, XRCC2, RTTN, ESCO2, H4C4, SEPHS1, GCA, SPC24, TKT, TRAP1, APCDD1L, BUD13, ZYG11A, PGAM5, MBNL3, LONRF1, CCNF, SUV39H2, UNK, KIF22, CHEK2, RARB, ROR2, DVL2, NUP205, VPS52, EXOSC2, NUDT21, ST6GALNAC3, THADA, UBE2T, PAICS, CTDSPL2, HNRNPM, MBD4, DRD1, NOLC1, PTGER2, HMGN1, PDGFRA, RRP1B, RBM26, HOXA7, ZNF326, CDK16, ZBTB9, H2BC26, CDC25B, HOXA5, BIRC5, NHP2, CHAF1B, LRRC8B, SLC7A11, CPNE2, ADCY3, STOML2, WNK3, CORO1A, NASP, CDCA4, SSRP1, PHC1, H1-2, ISLR, NXT2, SRBD1, YEATS4, CCDC134, H2AX, NFIA, CDON, LIG3, CENPM, CCDC97, ALMS1, CDC25A, NRM, ALDH3A2, PHF19, FRZB, LRRC49, GEMIN5, TTI1, WDHD1, GPR87, MNS1, CDKN1B, CHKA, CASP2, PHF14, HDAC1, PRR3, CEP57, ODC1, MED12L, GPX7, HADH, CDC45, PTBP2, BEND3, KIF11, SIVA1, ZNF714, FLVCR1, HSF2, NUP214, TLE1, DES, HOXA6, TMEM97, UBTF, PRTFDC1, POLD3, OLFML2B, NNAT, SMC4, POLD2, CAD, DTL, FGFRL1, RBBP8, IPO4, H1-10, CEP72, TIMELESS, HOXA2, TOMM22, KCNIP3, ADAMTS3, HPDL
Column: aging-11-101921-s004.xlsx-GSE59861_3h_EMTAB2086-X1_sets_EMTAB2086_70_vs_30; aging-11-101921-s004.xlsx-GSE59861_6h_EMTAB2086-X1_sets_EMTAB2086_70_vs_30; aging-11-101921-s004.xlsx-GSE59861_12h_EMTAB2086-X1_sets_EMTAB2086_70_vs_30; aging-11-101921-s004.xlsx-GSE59861_24h_EMTAB2086-X1_sets_EMTAB2086_70_vs_30
Caption: (Table S3). At the same time, protein folding and cytoskeleton development pathways are down-regulated (**Table S4**)

Genes (2465): RFC1, SOCS3, H2BC5, STK24, B3GNT5, ENY2, ZSCAN23, SLC5A6, RPAP1, DOK6, ZC3H4, TAF1C, COQ2, FIGN, ZCCHC10, LRRN1, XRCC1, MEIS1, CWC22, OAS3, UMPS, GART, MYH10, ZNF3, NFATC3, CREBBP, LBR, GNL3L, THADA, SEMA4C, TOE1, TOP1, NFKBID, CEP57, ABCB7, RNF40, ZNF326, NUP85, UPF2, B4GALT5, ZNF362, ICA1L, VSIG10, GLE1, ATPAF1, ZNF195, NOC4L, KBTBD6, CCNE2, ZNF608, RANGAP1, PHB2, MASTL, SLC37A4, CASP8, KLHL15, BUB3, CCNI, NOC3L, DENND1B, PBRM1, QRSL1, SUPT3H, NDE1, CDC25A, GPATCH4, INTS4, MTF2, RFX3, ZNF562, PRPF8, TMEM216, ID2, RRP1B, HEATR3, TEAD4, TTI1, TSEN2, DUSP18, PLEKHG4, RPS3A, TPRKB, CPNE2, TBX3, POLQ, NSMAF, GALNT12, PECR, KDM3B, CDT1, PLA2G4A, SKP2, PCM1, TNFAIP8, U2AF2, KIAA0753, NAA15, SORD, TMTC4, UHRF2, MAZ, NR2C2, FOXF1, DHX15, H1-2, IFRD2, LTV1, ATG4C, MSL1, DHX36, OGG1, MCM2, CEP76, CCDC59, TMEM39B, PEX12, POGK, HAUS1, NIN, PDCD11, FANCI, LIFR, CDCA7L, PRPH2, TMEM126A, BEND3, QRICH1, SPA17, RNF2, EEF1A1, ST3GAL4, DCAF17, PIKFYVE, PAQR4, FHOD1, ITGB3BP, H2BC14, DHX57, CHCHD3, CHEK2, DDX54, PTX3, LIG3, CCDC150, NUP35, RAB38, FAM110A, HHEX, MEPCE, TTC27, TRPC5, HYOU1, TRMT61B, DARS2, RAD51C, GLUL, CDCA5, ASF1B, COLEC12, MRPS2, ZYG11A, HOXA5, MBNL3, KIF2A, SAFB, ZNF266, LPAR6, CREB1, H2AX, BRIX1, DHODH, CENPI, SLC25A40, MTA2, NFIX, TRDMT1, PCCA, LSM5, TMEM60, HDHD3, HPS4, MYB, TBP, CEP97, EGR3, MCM8, IL6R, PCID2, CIDEB, PDGFRA, NCAPD3, TNPO3, TECR, ZNF300, SLCO3A1, DSTYK, NSMCE2, ZNF334, LRRC59, SRSF1, NR2C2AP, NAGA, HIRA, CASP2, DYRK1A, ARHGAP32, RTF1, RPP14, RNFT2, TMCO6, MYBL2, NPM1, CDO1, NPAT, EHMT1, SNRPF, POLA2, PAICS, RPA3, BIN3, RPL7L1, FANCC, METAP1D, BAG1, ASXL1, DCP2, ZNF691, GTF2F2, GPM6B, DCPS, ZFP62, CLPB, ZNF212, CIT, MAD2L1, VAT1L, DOT1L, CBR1, DDX27, TEX15, FDXACB1, NID1, BRD9, SORL1, MRPL38, TMEFF2, BARD1, RSL24D1, DZIP3, PRPF38B, BUD31, TOMM40, PHGDH, PPARD, TIMELESS, H2AC12, DCLRE1A, PTMA, EFHD2, UQCRB, KIF23, SHMT2, ZNF232, CERK, UGGT1, TCF3, SLC7A11, DDX60, AP1G2, THAP10, ABI3, NQO2, SRP9, ANAPC1, MATN2, DHX38, PHF5A, WDR76, ARHGAP17, BANF1, ROR2, SLC29A1, RACGAP1, H4C2, TAF8, RMI1, HPRT1, ARMC6, RAD51AP1, H3-3B, MRPL18, H4C1, AP4B1, GABPB1, ZNF484, EIF5, PTBP2, POLR1B, ATL2, HDX, NOL8, EEF1D, MED6, C1QBP, NOL11, TIPIN, ENOX2, HDAC1, DHPS, ZNF273, TBL1XR1, ZNF142, PPP2R3A, H2AC17, CENPO, HEMK2, NBN, ZSCAN22, PCOLCE, USP54, RCL1, CENPH, TYW3, PFKM, PIH1D2, SNW1, EHMT2, ERAL1, TMED8, MRPL47, STOML2, H3C12, ZC4H2, MTRR, CACHD1, CHEK1, GMPS, SART1, FOXRED2, KIF4A, E2F5, KPNB1, NTAQ1, H1-1, ALG14, PTBP1, GPX7, KCNQ5, APEX1, NUP93, SCARA3, DIS3L2, APH1A, OIP5, SCML2, POLE, NARS2, TTC28, CEP72, PUS1, EML5, RAD18, CRISPLD1, CUTC, NIP7, G2E3, FGD1, TIA1, BMPR1A, NAA50, ANKRD28, CDC45, ZNF852, COIL, H1-10, MAP3K5, SETDB2, POLR1G, THAP5, RBM28, HSPD1, NCAPH, SMC2, POLR1F, CELF1, ZNF107, AMMECR1, PRPF31, SLC25A19, COQ3, POT1, ELP4, SLC25A5, HELLS, FEN1, BEND6, CMC1, NAPEPLD, SMARCC2, LAS1L, IPO9, NAV2, CHD4, ZNF331, TUBGCP3, RNF34, ENPP2, ERCC8, IL31RA, CEP135, ELOVL2, SIN3A, ZSWIM1, ZNF680, RBL1, CASP6, PLEKHG4B, RUVBL1, PNPT1, AXL, UTP18, DEPDC5, WNK3, KARS1, RALGPS2, POGZ, PIP4K2A, NUMA1, GLYR1, CEP78, GPR137C, MAP3K14, NDC80, MELK, DDX46, NKRF, SAMHD1, CDKN2AIP, MRPS31, SENP7, ACTR5, MED4, MRPL44, ZNF660, FAM53B, CPEB1, RAVER1, CDCA8, KRR1, CPXM1, LXN, HS6ST1, SACK1B, WDR55, FARS2, LIN9, UGDH, VANGL2, NSD1, NEDD1, TNC, PSD3, CTPS2, CHAF1A, MRPS17, DCUN1D5, ZC3H12C, ACD, IDH3A, ARHGEF26, THOC1, CENPK, CHERP, ZMIZ1, LRP11, TRNT1, WWC1, LUC7L, SOCS6, ZNF507, PDIA4, PPWD1, GSTM5, TCF7L2, TARS2, NFYA, SLC17A9, MIPEP, FTSJ3, SLC12A7, NUP155, PM20D2, PELP1, LRIG3, E2F3, RAD23A, PRMT6, HNRNPH1, SLC25A13, RBBP8, HYLS1, SLC7A1, EMD, H2AC6, TIMM8A, MRPS28, NAP1L4, TYMS, ANKRD50, DNMT3A, G3BP1, CPSF7, GRPEL2, LMNB2, MAT2B, NSMCE4A, GIN1, DVL2, SMARCA2, TBC1D5, PDZRN3, NUFIP1, TTC31, RRP36, GATAD2A, MYBBP1A, FH, ZBTB44, EXOSC3, GPR39, SLC25A35, H3C8, SALL2, BOP1, EXOSC10, EIF1AD, SMYD4, SLC16A7, DRC9, CLDN11, ABCG2, SANBR, POSTN, KIAA0586, IL18R1, KLF3, RNF220, STMN1, TPX2, SET, ANP32B, HOXA3, NRIP1, DRC8, NUP37, EXOG, POU6F1, KBTBD7, SF3A3, FASTKD2, RNASEH2B, CPS1, TFB2M, CNBP, ADNP2, GNL3, EIF2A, ZNF138, ZNF214, SLBP, GPC6, TRIM24, CUL1, RANBP1, SF1, CACYBP, SFMBT2, PAN3, PHC1, NUP153, GEMIN5, SOX11, RNF26, LYPD6, ILF2, SPATA13, ARAP3, R3HDM1, DPF3, SLC35D1, ZBTB10, FAN1, ERI3, CDC7, BRCA1, CCT5, TATDN1, OSGEPL1, KIF20B, RPS25, SMARCB1, TMEM201, ZNF594, DEPDC4, SRFBP1, SETD1A, CDC42EP4, NPM3, LIN52, TIMM44, ZNF711, PRPF3, CHCHD2, NCOA5, GTF2IRD1, RPL39L, CCDC97, PARN, RBPMS2, TNFAIP6, XPO1, AMOT, PKDCC, UNC5C, GNB3, IGSF10, PARP1, DONSON, H2AZ2, ATAD2B, SCMH1, VEZF1, PRR3, FCF1, AASS, MID1, SLC19A1, PLK1, ZNF75D, SMIM43, UBXN8, NID2, ANKRD13A, WDR17, DHFR, CCT6A, MRPL1, INCENP, IQGAP3, EXOSC9, SMARCAD1, PRR14, TCEAL7, ZNF253, WDR75, CDK17, CPSF6, ZNF267, PIK3R4, ATIC, NRP2, COASY, SETDB1, SLC38A4, TTF2, HSPA2, NSUN6, LRP4, SMAD9, MRPS16, SBF2, TJP2, LARP7, WDR36, SEPSECS, CD320, ABT1, WDR70, HEATR1, ZC3H13, PARP9, TXNDC16, MITD1, TRAM1L1, HSP90AB1, SLC25A17, H2BC3, RIOK1, CENPP, PXMP2, INTS9, SV2A, HOXA4, USP40, TAF6, TFRC, CCDC138, SLFN11, NSL1, NDUFAF4, CBLL1, MRPL30, TARDBP, RBBP7, DBI, IRF2, IQCB1, ZBED4, APOO, MSH6, H3C11, TRMT1, NUF2, SNRPG, CAMK1G, ETAA1, DUS4L, PITPNB, KHDRBS3, SMAD4, STAG2, ZNF714, CENPM, B3GALNT1, DYNC2I2, TOR3A, SCAI, ZSCAN21, WDR35, NAA16, FES, ATAD2, OLFML3, NACA, NOAZFP, MMS22L, ZNF280C, FIGNL1, BOD1, SKA2, GGH, FAIM, NKAPL, PHF6, LZIC, RTKN2, ZC3HC1, ELF2, GPSM2, RPL22L1, BAG2, H2BC26, NUP98, ZNF202, HCFC1R1, CENPA, KIAA1586, KAT2A, ZW10, GLO1, ZNF70, ENTPD6, NFIL3, SLC4A8, POLG2, RTTN, EIF3L, SASS6, PNMA1, CNOT7, IFT46, TRIM21, SKA1, SFXN5, GUF1, CCNT1, EYA4, AGK, H3C7, MAD2L2, TET3, DERA, NUCKS1, DTYMK, NAA25, H4C3, PRKCA, RSRC2, CCT7, TIGD2, RNF138, PSPH, MRPS23, WWP2, TSEN15, PRDM2, UCK1, ZNF480, CTNNBL1, KCNJ8, SIRT1, EBP, RFC5, WDR62, GLB1L, FUT8, BMPR1B, BAZ1A, NUP88, CDK1, PRR16, GPR85, DOCK11, TAF6L, RPS6KA1, DROSHA, PYGO2, EIF4B, DHX33, H2AC15, HNRNPH3, LMO4, ZNF43, CREB3L2, ELOVL5, TCF12, GEMIN4, ZNF681, HDAC2, ABI3BP, CYRIA, NFX1, ORC5, CNKSR3, LDB2, DTL, PAQR5, OLFML2B, LCTL, CDKN3, CCNA2, DUS3L, ZNF33A, TUBD1, GNPNAT1, MED10, AFG2A, ZMAT4, CNOT6, CCDC86, CYP1B1, LARS2, VPS72, JAGN1, EYA2, H2AC13, CDKN1B, PIGC, EXOSC8, HNRNPA0, NIF3L1, USP3, FZD7, NUP43, MCM7, GNG2, USP24, MBOAT1, TOP3B, PRR11, OXNAD1, CTNNAL1, B3GALNT2, CKS1B, ME3, SPAG5, SERP2, LCMT2, ATF7IP, PTGER2, THG1L, TXNRD1, CEP250, GPRASP3, BAALC, BRPF3, RUVBL2, PRKDC, SRSF4, AKR1E2, UBP1, NOL9, CEP120, CALML4, ASPM, SFSWAP, FUS, SNRPC, AGBL2, H2BC17, GLMN, GMPPB, KITLG, HSPA12A, PAK1IP1, UBXN11, SYNJ2, GTF2E2, MTMR11, SPTLC3, GINS2, SLX4, RFT1, CTSC, TTC39C, POLD3, BRPF1, SEH1L, IDH2, ZSCAN2, IFT88, TIFA, GABPA, PTER, STRBP, ALKBH8, H1-4, STEAP2, GABRA5, CENPV, MIS12, TTC23, FAM111A, IFT122, MMD, UNK, MPHOSPH6, MRPS30, MAGOHB, DDX56, RPS7, RPS15, ALG6, MIX23, GRK6, PRIM1, UBE2T, PTGR3, MTSS2, CCDC18, UCK2, MTIF2, MADD, ZNF646, MRPL9, MOXD1, SLC25A10, KIF18A, MRPL13, GRPR, AQR, PATZ1, API5, SMCHD1, GDF5, POP7, RBM38, GPATCH1, MTR, KIF15, TDP1, ESPL1, FAF1, LANCL1, TBCD, RBM15B, PSME3IP1, UBXN2A, R3HDM2, CDC5L, FAT3, GPD2, SMARCD1, KIF22, GLOD4, NUP188, SHPRH, ZBTB6, ENPP1, PPAT, ATPSCKMT, ZBED5, ZNF737, PKN3, ZNF678, ANGEL2, SMO, ERH, ASXL2, TIAL1, PPM1G, CCDC15, CDH6, TIMM9, XPO4, GABRE, PHF7, IRAK1BP1, SP2, MTFP1, PPID, KIF11, IL1R1, CBFB, WRAP53, SF3B2, CILK1, FMR1, ZNF90, SEMA3A, HMGXB4, RBBP6, BAZ1B, CDK11A, EARS2, ACSL3, CENPL, SUPT16H, HAX1, EPHB4, ZNF546, NFYC, LSM7, CDK11B, CHD1, FANCG, ZNF560, H1-3, XPO7, SHQ1, REPIN1, BTN3A1, MRPL35, ISOC1, ZNF486, ODC1, PACRGL, ZDHHC6, MARCKS, SFXN4, NDUFA9, FAM180A, NR1D2, E2F6, EPB41, NQO1, SPEN, NCAPG, QSER1, BRIP1, CSNK2A2, CALM3, IGF2BP1, ZCCHC8, TOP3A, NUP133, NOB1, NRF1, NDP, DIS3L, SRBD1, GDAP1, PRMT1, TFAP4, RPL27A, VAPA, MDN1, PITPNM2, PKMYT1, SSU72, ZRANB3, TUBA1C, PLCB1, NT5DC2, MCRS1, PLAGL2, SEMA3D, SLC25A33, ZNF618, AKAP7, TMEM109, ANLN, CXCL12, SNRPD3, DUT, LIG1, IPO4, DMC1, CCDC137, AASDH, USP39, KCTD3, CTCF, PAXIP1, CHRAC1, PSMA4, ODF2, IMMP1L, CTBP1, ME2, USP22, MBD3, PTPRN, ZNF584, DAZAP1, NUP160, ITPRIPL1, RBM10, CWC27, IL17RE, KDM2B, MTBP, REXO1, ARID1A, RPL10A, MKI67, S100A3, POLA1, RIF1, HEPH, MRPS27, RBM15, MCM3, SFXN2, ZFP1, HAT1, PCBP1, MED24, DDX55, PINX1, NOVA1, LSG1, H2BC15, LRRC49, KIF13A, ZNF280B, PASK, RAPGEF4, MRPL24, HAUS2, HLX, SLC44A1, ARID3B, IFT38, PRPF19, CCDC14, TCP1, CLN6, YARS1, HOXA7, PLK4, RBM14, ZNF189, NUDT12, KRT19, RANGRF, BCCIP, PTPN18, WDR4, PDP2, CDKAL1, HNRNPD, APCDD1L, CISD2, CPSF4, NCBP1, FAM161A, LARS1, FN3KRP, RSRC1, TGFB1, PCDH18, PRDM5, LONRF1, FANCD2, ZNF343, SCLT1, NONO, LMNB1, TRIM14, BCL2L11, DSG2, ZNF92, VPS52, ACACA, MGA, TLE3, SMYD5, CNTROB, ADNP, TXLNG, MRPL42, PARP2, MRPS9, DHX35, TACC3, ZNF184, RCCD1, RIBC2, DNTTIP2, HMGN1, ALMS1, CTTNBP2, THOP1, ATP2B1, GTF3C4, HSF2, GTF3C3, MATN3, LRTOMT, EIF2B1, XKR5, ATXN2L, TMEM106C, FBL, SKA3, PPP1CC, DPYSL3, TOM1L1, ZNF501, CKAP2L, ILF3, HTR2B, DHX37, RRP1, PCNA, PAFAH1B3, CLSPN, SRSF2, TMSB15A, RCC2, RBM27, TIPE1, IQCC, CAD, ZNF215, CPAP, PPT1, FHL3, SF3A2, SLC25A15, PRKAR2B, PDSS1, ZBTB2, ZNF268, RFC3, EWSR1, PRKD3, SMARCA5, PLSCR1, MBTD1, EXOSC2, SYTL4, PALB2, UBE2D1, PELI1, CNOT10, TTLL4, SLFN13, DSCC1, TFAM, ZNF619, BMAL2, DCLRE1B, PTCD3, SNAI1, WEE1, MTMR4, TRHDE, FERMT1, PABIR2, LYAR, IPO5, CKAP5, BRD7, ECT2, RALGAPA2, CALCRL, ECHDC3, TBX4, WDR6, EIF3E, ACAT1, GOT2, GTF3C5, N4BP2, PRMT7, ZNF766, ZNF551, NUDT2, SMC3, MRPS14, PPIF, ZNF770, KHSRP, INVS, NAF1, CTDNEP1, WTAP, NAT10, LRRC61, PRRX1, PELI2, XPOT, METTL1, ZNF454, ZNF709, MTMR2, RRM1, TRERF1, CHRM2, MKS1, NLE1, ZNF254, EEIG2, AMPH, GFPT2, FNDC3A, SAXO6, CNRIP1, PLEKHO1, MTRF1, CDK14, POLR1C, CCDC89, ACADM, RPL13, CDC6, CSTF1, TGS1, PDIK1L, LRRC8B, HGF, WDR5B, GPHN, CCNF, SACK1D, ZNF689, CASP8AP2, MED22, ZCCHC4, TBX2, ECSIT, BTG3, PXMP4, PTN, CDKL1, ZNF35, TOPBP1, G6PD, SETD1B, PRDM6, SNRNP200, NSUN4, DOK5, CARD8, RCOR2, MPHOSPH9, FASTKD4, TPP2, PDE7A, ZNF496, GTF2H4, RFC2, INTS2, SRSF10, CORO1A, RPTOR, STK33, PRDM8, CARM1, GMNN, BCL3, POGLUT3, RHOBTB2, KYNU, ZNF318, USP46, XRRA1, HDGF, TCF4, PCIF1, H4C6, H3C2, XRCC5, DEPDC1, H2AC20, TSC22D2, ERLIN1, SMC4, NUP107, IFI16, AASDHPPT, AATF, PUM2, SP4, TADA2A, HAUS5, SIK2, ZNF503, TSLIG3B, BYSL, COMMD10, EBNA1BP2, PSRC1, ATAD5, PFAS, ZNF506, FBXO5, GPAM, MYPN, MIOS, ABHD2, CWF19L2, RXRA, SRGAP2, CTBP2, TGFBR3, ING3, SSX2IP, ANP32A, E2F4, MRPS15, ERCC4, MAP2K6, IFT56, GRWD1, LYPD1, APOBEC3F, KLHL8, HNRNPAB, ZFP36L2, GUSB, MPDU1, HNRNPF, ST3GAL3, PRIM2, NUDT11, ZNF462, GMEB1, POC5, AADAT, FANCA, SUOX, USP1, MED28, VSNL1, NUDT15, RBBP5, LPCAT1, POLE2, FBXO4, IFT57, DDX21, AFG3L2, POLD1, WDR12, E2F1, HEATR6, XRCC2, COL6A3, AURKA, NUSAP1, PAK4, PBK, COX10, MECOM, CASC3, HTATSF1, SNX5, LSM6, PIGW, EML4, ZMYM1, TUBE1, SUV39H1, KIF2C, ZNF829, GEN1, DARS1, XYLB, RPP25, ORC1, ARHGEF11, RGS20, SART3, APEX2, ARHGAP11A, GEMIN6, EXOSC5, TOMM34, DUSP12, HOXC5, HNRNPUL1, CCDC66, SDC1, PSMC6, H3C3, MORC2, LIMD1, ACIN1, PPM1B, BRD8, GALM, RPS9, METAP1, H1-5, DSN1, RIN1, EEPD1, CHAC2, RGS17, H4C9, PLCXD1, H2AZ1, GABRB1, SMPD4, EP400, EIF3D, EBAG9, PDSS2, ACAT2, SHMT1, CXXC1, ZFP3, USP6NL, CCDC34, ERCC3, ZNF236, WDR33, FAIM2, MFHAS1, DKC1, SMPD2, THUMPD1, ADAT2, THAP11, GBGT1, DPH5, MLLT10, RBM22, ULBP3, DIAPH3, CPSF2, ETS2, SLC7A14, MAT2A, SRSF3, EFNA4, NR4A2, MCM5, TULP3, IMPDH2, TRPC3, ZNF530, CRABP2, HMGB1, LCORL, DLG3, RBM39, MRRF, BCS1L, SF3B4, UBR7, STIL, UNG, CC2D2A, SSBP4, ZMYND8, CCNJ, SIVA1, RAD1, DNA2, PRTFDC1, KIFC1, DBF4B, SMS, DYNC2H1, CNDP2, AGPAT4, NOLC1, ADARB1, CDC23, SHCBP1, TRIM59, ZNF121, MYO19, PTCD2, MRPS35, MNS1, ZNF367, HAUS4, PTPN2, RABGGTB, LIN7A, GTF2E1, NUBP1, SNRPA, ABHD10, TRIM45, PRELID1, SNRPD1, PES1, SOCS1, HOXA6, ILKAP, EYA3, RPUSD4, URB2, FOSL1, RBM19, LARP4, SACS, TAF3, DDX31, ZNF519, PRPS2, FAM120C, ZNF239, MYNN, SP1, PPRC1, ZNF713, MED1, RBBP4, RNF168, ZEB2, PEX1, EXO1, DIRAS3, ZSCAN16, SUMO3, ZBTB3, BCL9, ATP11C, HNRNPR, HNRNPL, PSIP1, TMEM209, NHLRC3, MCM9, NOP16, PPIG, HIPK2, EDC3, PRPF4, NRM, KLHL13, B4GALT6, MXD3, HPDL, ISLR, TRIP13, TXNL4B, ARID2, LDLRAD3, LONP1, MT1A, KDM1A, SREK1, MSL2, UBTF, FUZ, HSCB, KCNK2, SCML1, NPTX1, GTF3C2, CSE1L, DNMT3B, SRSF7, NOD1, SRGAP1, GINS3, MCCC2, NOP58, CCAR1, FOXRED1, CHKA, YEATS4, DNAJC2, ZNF518A, AFG2B, HADH, NHSL1, PTCH1, ZSCAN12, EMP2, CA12, MDM4, SFMBT1, NUP54, SEPHS1, ORC2, CDK5RAP2, SMC1A, WASF1, ACTC1, GAS2L3, NFE2L2, RSBN1L, TTLL12, NCAPD2, FAM76A, TMEM18, SAE1, EIF2B2, MSH2, U2AF1, RBM26, CCNB2, SPHK1, SELENBP1, NRP1, WDR46, ERI2, E2F8, H2BC9, DCAF15, SMARCC1, HNRNPA2B1, GTF2I, TSN, FANCF, CCDC117, ACAD9, PHIP, MAB21L2, ERAP1, AMD1, TBL1X, ASF1A, ZNF574, CADPS2, CENPN, FAM76B, CDC25C, CWC25, BNC1, USP44, CCT2, MAPDA, URB1, FIP1L1, DDX18, CABLES2, EGR1, ZWINT, SNRNP48, MDK, SRSF6, ZNRF3, ZKSCAN3, RELN, DCLRE1C, RECQL4, ZNF655, TRMT5, SFPQ, HMGB3, GSTCD, ZNF672, ALDH1A3, VARS1, MLLT3, RPIA, H3C1, L2HGDH, CCDC134, IER2, TOMM22, LARP1, CENPW, ENOPH1, DGKD, CEP70, GINS4, TMPO, FBXO43, NOC2L, CNOT1, ERCC6L, NCOA6, USP28, MTA1, HMGN2, TMEM97, GCNT1, BCLAF1, CBX3, POLR1E, DHX8, LIPT1, NUP205, GPC5, ERI1, ACBD6, TFCP2, UBE2I, EVI2B, SNCAIP, ZNF182, AKR1C1, DCAF12, REL, IRS1, THAP7, AKAP1, ZNF624, METTL4, PEG10, ARID1B, DPYD, RPL26L1, MMACHC, SAAL1, ESF1, MID2, GNPDA1, AHI1, TYW1, GATA2, NEK4, AKIRIN2, CENPE, STAG1, PPP5C, ELAVL1, ARL5A, CNTLN, PLCG1, UBE2S, PHACTR4, NUDT21, FST, PRSS12, NFIC, FRRS1, ARL6IP1, INTS7, USP37, LHFPL2, ATN1, GNE, GOLM1, TRMT6, NUBPL, MRPS12, CS, RAD54L, TADA1, GPBP1, NFIB, KHK, MC1R, RABL3, MAMLD1, ANP32E, NETO2, SF3A1, CREBZF, PCNT, ARL13B, TTF1, ZNF420, FOXM1, CLNS1A, PRRT2, SOCS2, ADAMTS6, GEM, PAK3, UHRF1, ST6GALNAC3, EFS, ALKBH1, TNRC6A, SESTD1, CCHCR1, NSUN3, AUTS2, ZSCAN29, MRTO4, ZNF692, EME1, PCF11, CDK4, RPS6KA5, MORN2, SLC36A4, ATAT1, LIAS, RBMS3, FAM110B, MAOB, PPP2R5D, PHF19, FLVCR1, CROT, ZMYM3, LSM2, RBM12B, PSMG2, UBQLN4, PGBD2, CASP7, CDCA4, NHEJ1, ZNF385D, ACAD10, HMG20A, FASTKD3, NUP50, BRD3, HNRNPA1, ENOSF1, TOP2B, IFT80, ZNF738, TNKS, NRGN, RRP15, TNRC6C, ADCY3, SNRPE, PYGO1, KIF24, NCAPH2, HAUS8, NPRL3, DNMT1, PHLPP2, MAP3K4, CEP192, BRD1, COL12A1, GSR, XRCC3, H2AC25, FASTKD1, POLR2C, ZBTB9, DNAJA4, OBI1, PCGF6, WDR53, BRCA2, FOXP2, RTN4IP1, OSBPL9, TSHZ1, TOX, RPP30, NASP, NUDT13, IKZF4, AURKB, H3C10, RBM43, TCF19, SLFN12L, SUV39H2, STIP1, GALK2, TP53BP2, ABCC9, TTC21B, CDCA3, CTDSPL2, MFSD2A, HSPH1, PGBD1, FLOT1, FAM162B, BLMH, CDC42EP1, NOP2, MIDN, KCNE4, TBPL1, DAZAP2, MCM4, HMOX1, NFRKB, BLM, KRT7, POC1A, SLC4A7, TRAIP, RFXAP, BRD4, HNRNPU, GAL3ST4, RBM33, THRAP3, WARS2, RPA2, COX18, INTS8, CDKN2C, IRAK3, DUS1L, NNAT, PPARG, NUCLEOLIN, VAC14, NPR3, ARSI, PHF2, ABTB3, RAE1, PMS1, ZNF260, H2AC21, NEIL3, RMND5B, PAN2, INPP5B, TTK, ZFHX4, KHDRBS1, POP1, EML1, ZNF830, IFT81, DLGAP5, SSBP2, GTF3A, TMEM177, STARD9, PDE7B, KLHL11, H2AC16, RRP7A, KIF18B, ZNF146, CHD3, DSEL, ZBTB17, EP300, TMEM126B, UTP14A, CRNKL1, NR2F1, ID4, ADSL, CEP43, ADAMTS3, FKBP4, MRPL3, ZDHHC2, PSMC3IP, GLI3, DDX23, CKS2, MED18, ZNF473, VASH2, SENP1, ABHD3, HSPA14, CHRNA5, SRRT, MEX3D, PHF14, ESCO2, CDAN1, ZBTB38, ZNF85, ORC6, KRI1, LRRCC1, MRPS18B, HOXA2, PA2G4, RFC4, PLEKHA5, TEAD2, TROAP, SLC9A9, KNTC1, ZNF22, NEFH, SPIN1, ACTL6A, PPP1R8, NOL12, BIRC5, DNAJC9, NEK2, CSTF2T, UPF1, THOC6, PBX1, PXK, ZNF615, WDR3, ZCCHC14, PNN, AGPAT5, FUBP1, EIF2B5, ZNF502, COG7, ZNF24, HS3ST3B1, TJAP1, PRC1, TAF5, SUZ12, ELP3, KIF20A, NOL6, PHLDA1, CNOT3, CYB5R5, H2AC8, DSC3, CBX5, SMAD6, FJX1, CBL, PIM1, DDX17, EFTUD2, RPS4X, NXT2, WDHD1, MRPL39, LMAN2L, C5, ZNF124, POLR2D, DIDO1, LYRM1, ALPK1, TRPA1, FBLN1, RAD21, UBA2, SMU1, HNRNPM, SECISBP2, TRIM68, LYRM2, TMEM220, CCDC77, PHF3, SYTL2, SLC2A4RG, LDHB, WDR5, CAMK4, MLPH, EIF4EBP1, TWIST2, EZH2, CDC25B, TPT1, UPF3B, PRDM10, DOCK10, KDM4D, MARK2, KCNAB3, TLE1, ZNF398, SNRPB2, MND1, LSAMP, H2BC13, POLD2, GJC1, SPC24, UBE2C, RRP8, POLDIP3, DBF4, CKAP2, SARS2, CDH24, NVL, VDAC3, SLC7A6OS, NAB2, TNFRSF19, ZC3H18, CCNL1, ARMC10, USP33, SYMPK, FSD1, ZNF141, MEIS2, GPR87, RSKR, HSPBAP1, UTP20, CDCA7, PER2, HMBS, TMT1A, SPC25, ITPA, ELF4, SETMAR, CEP55, DOLPP1, USP31, SEMA4D, NFYB, MDFIC, TRA2B, PGD, ARL4A, KCNIP3, BUB1, TCERG1, TEX10, LANCL2, DEPDC1B, SMAD1, ATF1, FAM111B, ECD, CWF19L1, FGF7, MAN1A1, MEN1, LRRTM2, BTN3A2, H2AC4, USP21, RAD51, RGS12, CCT4, DCAF16, PRDM4, CHTF18, HJURP, SMARCA4, HMGB2, NUDCD2, RAB8B, TK1, DNAJC22, SF3B3, SSRP1, H3C6, PRMT3, PATL1, POLR1A, REEP4, VCF2, PPIL1, POLR2B, H4C4, SYNE2, RNF114, PBX3, GGA2, VARS2, EEFSEC, PRPF40A, TMCO4, FANCL, MACROH2A2, WDR82, H2AC14, HMMR, TRIM5, USP13, DHX9, ARL9, ZWILCH, ASTE1, BCL2L12, PRTG, IFT25, DENND4B, NCAPG2, RUNX2, FANCE, TACO1, LRRC46, CENPF, TNFAIP2, PDGFD, MRPL15, KIF14, TSPYL5, TACC2, ZNF197, CAMSAP1, PDE3B, SMNDC1, CDCA2, VRK1, FASN, WDR74, SPIN4, DNAJC14, WDR19, NUP214, PRPF38A, GREM2, RBM23, CCNB1, BUD13, TMEM170A, ZNF649, CHAF1B, CENPQ, RSL1D1, FRZB, MEX3B, HMGA1, NIBAN1, COQ7, DNALI1, LRPPRC, TMEM138, HMGN3, PSMC3, ZNF100, H1-0, HIP1, HAUS6, PER3, KAT5, SLIT2, CLK2, CDK16, COMMD4, MEF2C, ID1, B3GALT1, TCHP, H4C5, NUDC, STXBP5, GTSE1, PUS7, EPS8, SMARCE1, EFCAB7, TOP2A, MCM6, NBPF3, THNSL1, ANKRD11, TCOF1, IFT74, TKT, SNRNP40, ABI2, NFIA, CLASRP, DDX10, RFWD3, MID1IP1, ZNF93, DCLK2, AAAS, MTHFD1, SAP130, RPAP3, SLC7A2, MRPL48, SMAP2, PHLPP1, STXBP4, RPF2, TAF1B, CNOT6L, MDC1, RRP9, APOLD1, SPATA2, ZC3H14, KCTD6, RRM2, HCFC1, NR4A1, NLN, ABCF2, MLH1, HMG20B, POP5, VPS25, PLRG1, CHD1L, LIN54, GTF2H3, TAF9B, MED21, SCD, ATR, DET1, AP4S1, CTDSP2, ARHGAP42, TNFRSF1B, PHKA2, LYRM4, CDK2, ARRB2, HIRIP3, EMG1, IMP4, ZNF701, ENSA, HELB, ARHGEF2, RNGTT, HUNK, H4C13, ARHGDIA, TAF1A, PIGX, TCEA1, SIPA1L2, PPIH, ZNF217, NHP2, RUNX1T1, TRIM28, PTCH2, FRYL, ARSJ, DPF1, DHX30, MCM10, CDC20, CEP152, PDS5B, FANCB, RNF214, PRR12, MRFAP1L1, SPATA6, TIMM10, PPIL3, MAGI3, GINS1, TRAP1, CSTF2, XPO5, FAM13A, SETD2, BRD2, TUBGCP4, RNASEH2A, DEK, CPSF3
Column: aging-11-101921-s004.xlsx-GSE59861_3h_EMTAB2086-X1_sets_EMTAB2086_80_vs_30; aging-11-101921-s004.xlsx-GSE59861_6h_EMTAB2086-X1_sets_EMTAB2086_80_vs_30; aging-11-101921-s004.xlsx-GSE59861_12h_EMTAB2086-X1_sets_EMTAB2086_80_vs_30; aging-11-101921-s004.xlsx-GSE59861_24h_EMTAB2086-X1_sets_EMTAB2086_80_vs_30
Caption: (Table S3). At the same time, protein folding and cytoskeleton development pathways are down-regulated (**Table S4**)

Paper: PMC6520014 (part 3 of 5)
